Paper: PMC7959344
Source: Rummagene, which extracts columns of genes from supplementary tables. Genes are given as human symbols even where the study used another organism, and not in the table's order.

Column: ppat.1008979.s005.xlsx-Tabelle1-Unnamed_4
Caption: in humans and rhesus macaques, was not detected in our mass spectrometry analysis (see **S1 Table**)  List of peptides identified by LC-MS/MS.(XLSX)  Click here for additional data file
Genes (57): TUBB4B, FABP5, DST, SERPINF1, FKBP5, ACTA2, HSPA4, HSPA1L, SBSN, TUBA1A, SCPEP1, TUBB1, HSPA9, HSPA8, CAT, STK10, HBB, HSPA2, MTHFD1, CSTB, PRDX1, DLST, PHGDH, ANXA1, TXN, EEF1A1, HADHB, CNTNAP3B, NWD2, UBA52, TUBB3, XPNPEP2, HADHA, GAPDH, TUBB4A, TRIM21, ACTB, BCKDHA, GGCT, HSPA1A, PLXDC2, ATP5F1B, HSPA6, ECM1, COL1A1, TUBB, TUBB2A, TUBB6, DBT, GANAB, MYH9, ITIH2, LYZ, CDSN, HSPA5, CDC123, ATP5F1A
